Paper: PMC5382562
Source: Rummagene, which extracts columns of genes from supplementary tables. Genes are given as human symbols even where the study used another organism, and not in the table's order.

Column: emm201721x1.docx-0-Symbol
Caption: Click here for additional data file
Genes (22): GASK1B, RSPO3, ALOX5AP, S100A4, OLFML3, ROS1, CD248, NBL1, SPANXA2, AXIN2, SLCO2B1, SPANXB1, SVEP1, SPANXD, FMO1, MMP11, VCAM1, SPANXA1, CXCL5, TMEM119, FST, RGPD1
